Paper: PMC4887009
Source: Rummagene, which extracts columns of genes from supplementary tables. Genes are given as human symbols even where the study used another organism, and not in the table's order.

Column: pone.0156259.s003.xlsx-Sheet1-S1_Table_List_of_422_candidate_reference_genes_selected_from_the_literature_and_their_association_to_hypoxia_and_clinical_parameters
Caption: 410 were present on the Illumina array used in the present study (Fig 1, **S1 Table**)  List of 422 candidate reference genes selected from the literature and their association to hypoxia and clinical parameters.(XLSX)  Click here for additional data file
Genes (405): ATP6V1G1 PGAM1 PCMT1 MBNL2 HBS1L PSMD7 ACTB ADRM1 RPS7 EMC4 RABAC1 YWHAQ EIF3I LSM3 PPP1CC ABCF1 RPLP1 RPS18 HBG2 RBMX DYNLL1 AKR1A1 RPS26 SELENOW ERP29 CCT3 RPL19 PABPC4 ECHS1 CYB5R3 POLR2H RHOA ATP6V1F ALAS1 ARFGAP2 SARAF RPS16 EEF1B2 HADHB RPS20 RPL10A TUBB GANAB YWHAB TPT1 TMED2 MARCKSL1 B2M RPL13A PSMC2 RPS12 RAC1 PSMA6 EIF3H MORF4L2 ARF4 LAPTM4A CTBP1 RPL7 PSMB7 UBB RPS15 KRT10 REEP5 TAF10 UQCRH HINT1 HBB RPL23A RPL41 PSMD1 SNRPD3 VDAC2 RACK1 RHOG EIF4H HMGB1 BCAP31 SRP14 RPL37 PGK1 ATP6V0C CD81 HPRT1 GLO1 TRIM28 RPL13 SDHC ATP5F1A POLR2G ANP32B CPSF4 HNRNPA1 TMEM147 HMGN1 DNAJA1 GADD45A SLC25A6 RPL39 EI24 RRAGA CANX CCT7 PSMB2 PSAP ETHE1 ETF1 CIRBP DDB1 TMBIM6 NXF1 RAD23A POP4 ACADVL UBA1 EEF1A1 OS9 NDUFS3 COX7A2L SLC25A3 RPS5 LAMTOR5 SPAG7 TALDO1 DAD1 BRD2 PPP1R11 EIF4A2 NDUFAB1 GPX4 RPS15A EIF3G PMM1 MRPL49 EMC7 MLF2 RPL11 FAM32A RPL9 ACTR3 RPL34 CDIPT GPX1 TUBB4B RAB7A PSMA1 DCTN3 ARF3 PPT1 RPS6 KDELR2 ALDOA VPS29 ATP6V1E1 GUSB CLIC1 ALDH9A1 NDUFS2 HLA-A RAB8A CHMP2A ATP6V0B AHSP CS RNPS1 TMSB10 ARF1 USP11 DCTN2 IPO8 GNG5 RPS21 UQCRFS1 COX8A ATP5MC1 CAPNS1 JUP MRPL19 SDHA HYOU1 H2AZ1 SSR4 MDH1 TOMM34 RPL8 FTH1 EIF4A3 TOMM20 HLA-G NUCLEOLIN RPS25 BANF1 GPI CAP1 POLR2A NFE2L1 LASP1 MGRN1 ATF4 SCAMP3 RPN2 SUMO3 RPS29 CLSTN1 EIF3E APEX1 RPL28 RPLP0 PRPF8 COPS6 TMBIM4 RPS23 PSMC1 LTA4H PSMC5 KAT7 FAU NCOA4 PSMB3 SRP9 RING1 CDK2AP1 UQCRQ ILF2 RPL31 SNRPD2 GDI2 RPL6 MIF AGPAT1 RPL32 CASC3 RPS10 ARPC3 NDUFS6 XBP1 PSME1 AARS1 CDKN1A PABPC1 GAPDH RUSC1 RPL22 GSTO1 ADAR HMGN2 SEC11A PPIA CSNK2B ACTG1 PCBP1 RPL3 TAX1BP1 HSP90AA1 RPL37A HSD17B10 PTDSS1 SF3A1 CNIH1 BECN1 ATP5ME ABL1 IER2 TXNRD1 SRSF9 RPS27 ARF5 NARS1 GNB2 PFN1 LDHA MT-ATP6 COX7C COX7A2 NDUFA1 DDX5 PTP4A2 EIF3K RPS4X ELF1 NONO PSMA4 RPL4 ISCU RPL35 ODC1 RPL30 ST13 RPS11 RPS9 RPL29 NDUFB3 HMBS UBE2D3 PUF60 PRDX1 CYCS RPS27A PSME2 NDFIP1 COX6B1 EIF4B CIB1 AHSA1 PSMC4 EIF2B1 PUM1 RPS13 RPL12 ZNF384 SPCS2 SOD1 PSMD6 NELFB H3-3A GPAA1 PARK7 RPL21 PSMB4 SRP19 CALM2 YAP1 RPL15 KARS1 SEPHS2 RPL27 RPL36A RPL36AL TBCB CCT4 TBP NDUFB5 XPO6 PPIB COX6C GDI1 EIF6 HNRNPC EEF1G PSMB6 EIF2B2 TMA7 VCP TERF2IP EIF3F RPL24 RPS17 CYC1 SNRPG SNX3 RPL38 PPP6C ARPC2 UBC RPL5 ERH VPS72 CHCHD1 MRFAP1 LYPLA2 SET NACA CTDNEP1 GOT2 EIF3D ADIPOR2 PSMD2 NPC2 PEBP1 ESD DYNLT1 PES1 EEF2 TFRC RPS24 GOLGA1 COX7B SSR2 FIBP YWHAZ IKBKG RPL27A AP2S1 SEC61G DRG1 OAZ1 CLTC RAN SNRPB NME2 HDGF NDUFS5 PLOD3 SUPT5H SRSF2 RPS3A HMGN4 HNRNPK HSBP1 CFL1 FKBP15 CD63 RPS3 GABARAPL2 CDKN1B

Column: pone.0156259.s003.xlsx-Sheet1-Unnamed_1
Genes (22): EIF3I EIF3H ARFGAP2 JUP EIF4A3 SEC11A EIF3F EIF3K TBCB ISCU EIF3E EIF4H EIF3G HNRNPA1 TMBIM4 TMBIM6 CRNKL1 PUF60 FKBP15 CYCS EIF3D GGCT
